Paper: PMC8901925
Gene lists read by software from the paper's tables and supplementary files (Rummagene). Names were converted to human gene symbols, whatever the organism studied; row order is not kept.

Column: 41418_2021_880_MOESM5_ESM.docx-0-Gene
Caption: Supplemental Table 4
Genes (11): KRT6A, MYH9, ACTN4, ENO1, LDHA, LTF, SPTBN1, FLNA, SBSN, S100A8, LDHB

Column: 41418_2021_880_MOESM4_ESM.xlsx-Supplemental_Table_3-Unnamed_3
Caption: Supplemental Table 3
Genes (67): RPS18, PKM, ACTN4, DBN1, HSP90AA1, KRT1, ATP5F1A, FLNA, RPS3, EEF1D, DCD, KRT10, LTF, SERPINB3, CCT8, DSG1, LDHB, KRT6A, RPA1, KRT6B, CASP14, ETFA, SPTBN1, EEF1G, KRT2, GAPDH, HSPA9, KRT78, TRMT2A, DSP, KRT17, LDHA, TPM3, MYL6, PRSS2, KRT16, KRT9, TPM4, SEMG1, FABP5, DSC1, FLII, KRT14, EFHD2, PC, LYZ, SPTAN1, SBSN, PPP1CB, KRT5, FLG2, TRIM21, KRT74, MYL12A, MYO18A, HRNR, ENO1, TPI1, FLG, S100A8, CSTA, CLPX, PAG1, CCT2, RBMX, MYH9, H4C11
